Paper: PMC11520867
Source: Rummagene, which extracts columns of genes from supplementary tables. Genes are given as human symbols even where the study used another organism, and not in the table's order.

Column: 12915_2024_Article_2049.nxml-Table_4-Gene_name
Genes (7): GABRB1, GABRG3, GABRG2, GABRA3, GABRB3, GABRA2, GABRA1
